Source: Rummagene, which extracts columns of genes from supplementary tables. Genes are given as human symbols even where the study used another organism, and not in the table's order.

Genes (10): TP53, CYCS, BCL2, CDKN1A, MAPK1, CALM3, PTEN, MYC, HRAS, AKT1
Column: 12967_2018_Article_1639.nxml--Upregulated_miRNAs
Caption: genes could interact with each other. The top ten hub genes listed in Table **3**  Hub genes identified in the PPI interactionGene symbolMYCAKT1VEGFAMAPK8PIK3CGBCL2FGF2KRASPIK3R1SIRT1

Genes (10): AKT1, KRAS, MAPK8, BCL2, SIRT1, PIK3CG, VEGFA, PIK3R1, MYC, FGF2
Column: 12967_2018_Article_1639.nxml--Unnamed_2
Caption: genes could interact with each other. The top ten hub genes listed in Table **3**  Hub genes identified in the PPI interactionGene symbolMYCAKT1VEGFAMAPK8PIK3CGBCL2FGF2KRASPIK3R1SIRT1

Paper: PMC6162949
